Gene lists read by software from the paper's tables and supplementary files (Rummagene). Names were converted to human gene symbols, whatever the organism studied; row order is not kept.

Genes (5): BMPR2, ACVR2B, ACVR2A, AMHR2, TGFBR2
Column: 1471-2148-9-28.nxml--Receptor_II
Caption: two separate R-Smads which from then on interact with non-overlapping sets of receptors (Figure **4**)  Receptor-Smad specificityACVR1BMPR1ABMPR1BACVRL1TGFBR1ACVR1BACVR1C

Genes (7): ACVR1B, BMPR1B, ACVR1C, ACVRL1, ACVR1, BMPR1A, TGFBR1
Column: 1471-2148-9-28.nxml--Receptor_I
Caption: two separate R-Smads which from then on interact with non-overlapping sets of receptors (Figure **4**)  Receptor-Smad specificityACVR1BMPR1ABMPR1BACVRL1TGFBR1ACVR1BACVR1C

Paper: PMC2657120
